Source: Rummagene, which extracts columns of genes from supplementary tables. Genes are given as human symbols even where the study used another organism, and not in the table's order.

Genes (19): CYP2C19 GPR17 DCHS1 PSPH IDO2 OR5AP2 KRT18 ADAM20 MYH7B DHX58 MAMDC2 FLII ZNF254 NDUFA12 SLC25A5 OR9A4 OR10J1 ARSD QPCT
Column: Data_Sheet_1.docx-0-Gene_Name
Caption: ventricular (37 * 25 mm) and corpus mamillare (15 * 11 mm) (Figure 1A; **Supplementary Figure 1**)  Click here for additional data file

Genes (600): GRAMD1C LTBP4 SYNPO COL6A6 ATXN7L1 SLC4A5 MAP3K15 FANCF AIFM2 RFX8 ITGB2 ITIH5 TAS2R46 SLC22A10 FETUB SALL2 CABP2 CDHR4 AATF GPLD1 BMPR1B TTLL4 ATP8B3 CST2 HLA-A PLEK2 PSPH ATXN1 NUMA1 DDX42 FSCN2 PVR PCDHB16 DUOX2 MYRF MUC4 DNAH3 SLC6A13 THUMPD1 HLA-B LAMA2 ARHGAP45 OR1Q1 RBM12B TCP11 KRTAP4-9 FAIM FOXN4 MUC5B TTLL9 SHCBP1L EIF3A LRRC75A BSG CLSPN RPL22L1 ANKRD36 BOD1L2 DDX60L RREB1 NBAS REG3G PRSS12 SYCE1 GALNT14 CAPN14 FLG ADAMTS15 ZNF572 TRABD2A COL21A1 NCOR2 MEF2B BCL2L2 ATRNL1 POGLUT2 CLGN GFAP TMEM244 USP36 PDLIM3 XKR5 CEMIP2 COMTD1 ADAMTS7 ZNF853 GRWD1 NPC1L1 PACRGL ULK1 ERICH3 MGA TIAM1 LMF2 SCN1A SP2 ZNF383 ANKRD26 DNASE1 EIF5 SPARCL1 ATP13A5 CFAP251 USP37 OVCH2 MKI67 NDUFA12 MYBBP1A FREM1 ALDH5A1 SEMA4G FARP1 MON2 NHS MUC12 CCDC125 IFNA2 TCERG1 KRT4 CFAP90 CD163L1 FAAH TXNIP DYNAP PLEKHA4 CTSB RIPOR1 DRC11L GPHRA GAREM1 SLC6A4 FLVCR1 SCAF1 MUC6 MUC3A TAS1R1 ATP2B4 DNAH12 ROS1 HNRNPCL1 ZNF497 MPDZ SCN4A NUP98 CDH23 KIF20A NOMO1 DGCR8 ANKRD36C CLCA4 EFCAB5 PRB4 SLC34A2 STOX1 CANX HMCN1 PAPPA C9orf43 RYR2 VPS11 DNAH2 CASP1 TBC1D14 DSPP SIGLEC12 TTC6 HEG1 DHX34 MTMR4 N4BP2 PRAMEF1 NIPSNAP3A KCNJ5 MYO15B TVP23C PLEKHG4B PRSS3 PPP1R26 ZNF716 ITM2C COL5A2 BNC1 KRT73 CLSTN1 GM2A TPP1 LRRC32 ALS2 CD209 DMBX1 AHNAK CCDC74B GALNT1 CD248 PCDHA12 KRTAP10-8 RPL14 GLB1L CEMIP CRTAC1 KLHL21 NRTN LRCH1 CSF2RB CKAP2 TMEM200C CYP21A2 WDR41 ELP1 MFAP1 CRISPLD1 KRT18 CRB2 CPLANE1 ZNF35 IP6K3 CTTNBP2 ARHGAP28 TNC RDH11 SLC5A4 PODNL1 PDHA2 WRAP73 WHAMM STRADA ZNF177 RIOX1 OR4C6 TNRC6C VWCE IMP3 NDUFB7 PLD1 CDSN ABCC2 MTERF2 DHX16 CTBP2 TEP1 DLL1 MMP12 APP HEXIM2 MOGAT1 NR1D2 HAVCR1 DNAI7 ITGAL TMPRSS5 LNP1 KRTAP9-1 LMOD1 CACNA1B PLCG2 GAS6 NAALADL1 DCTN1 HABP2 ORMDL2 EVI2A POLR3C DNHD1 PCDH15 PRAMEF4 SLC3A1 PEAK1 ACAN FAM222A SAMD1 KRTAP5-8 SACK1G PRSS38 HCRTR1 OTOP3 PIWIL3 STARD13 TLX2 IL21R JCAD DOK1 MYO1F TMEM154 LRIT1 SLITRK3 PLIN4 TMCC3 SPC24 ECT2L KRTAP1-5 AFF3 MORN3 CDRT15L2 REV1 MYH14 PCDH12 TCHHL1 GPR142 CUL7 ZNF182 RNF32 MNMIP1 FRYL PPID SNX15 PIKFYVE MAN2C1 PEX13 FREM3 PEX14 AVPR1A DICER1 NHLRC2 MMP19 HRNR MACROD2 FBXO46 TMEM144 PKD1L1 SYNRG ITGB4 NSD2 BPIFA2 NOL10 ANKRD23 PON3 ADGRB1 RYR3 CCDC17 GCKR SULT1A2 FCN1 OR4A15 PSEN2 NAV1 INPP1 UBAP1L CAMLG DHRS4L2 HMGCL ADGRE3 GOLGA6L2 LAD1 FAT3 CYSRT1 SLC36A2 ATP8B4 DISP2 MORC1 SFT2D3 CDK5RAP2 SALL3 NBPF10 TXNDC2 IGSF9 TBCD BPIFA3 ARHGAP29 ARSD AMZ1 BICDL1 DNAH11 LHFPL2 NFE2L3 GPNMB CNTNAP4 ENDOV SNX18 FAM20C NOL7 NLRP14 SERPINA1 ZNF76 HYOU1 ZGRF1 SLC35A2 TVP23C-CDRT4 NDST2 ARHGAP22 ARSH COG7 C20orf204 ESF1 RESF1 EML3 MGLL ABCA13 MYO1C GTPBP8 RTEL1 TDRD3 ENTREP3 LDB3 CDCA3 BAHCC1 SYT4 KMT2C BUB1 SPINDOC KRT6A APEH ACAA1 CEP250 FAM178B ATN1 NLRP7 ZNF276 SPATA21 MALSU1 OTOG EPPK1 SLC14A2 ANKRD17 EIF3F RAD54B ITPR1 ZNF17 CELSR3 POLRMT ZC3H11A BTN3A3 OR9A4 DUOXA1 OR7G3 SRRM5 ZBED8L TMEM132A RPAP1 CYSLTR2 CYP2W1 PDZK1IP1 MEP1B KRTAP5-7 PKD1L3 HEATR1 ACP3 CARNS1 LAMA3 PTCD3 SPTBN5 TEX2 PLEKHA6 SLC25A26 FDXR KMT2A CCT6A TMEM94 AHNAK2 SLC35B2 ROBO3 NHSL3 KLHL10 ACRBP POTEJ BICD1 HNRNPR SERHL2 CLEC10A MUC16 MFGE8 WIPF3 CEP85 COL7A1 NRAP LFNG MPP7 ZNF740 KIAA1614 ASB13 E2F4 IL33 KCNJ12 GOLGA8H LPCAT2 GXYLT1 CAND2 AGXT2 SDHAF4 ADNP2 FAM170A GIPR MTX2 FBN3 ADCY1 SMARCA2 KLF12 PSD3 NECTIN3 TMEM145 KIF20B ADARB2 PMFBP1 DUXA ERVV-2 DENND4B SLC25A5 KRTAP4-5 KRT38 CAND1 CD8B PCLO HOGA1 ATMIN ABCA7 SPATA31E1 GRK4 GRB14 MICAL1 PWWP3B ZNF532 PRRC2A PRAMEF12 POU5F1 OR8U1 RIC1 BCAS1 TET3 KLB AFF1 KRTAP5-10 VWA3B LRRC41 AIPL1 LRRK1 RSPH6A PLB1 TSSK2 ZUP1 ADGRG6 LRRC71 SUSD4 FBXW5 MCM6 LRP1 ADA SRRM3 OPN4 MDGA2 NEFM LURAP1L DNAH9 USP33 ZNF135 ABCB4 KIF9 ADAT1 SERPINB11 USF3 MEIOB CAMSAP1 GRTP1 ZNF492 USP34 UBR4 CCL4 GOLGA1 MAP3K3 RIF1 PABPC3 CHRNA3 GPATCH3 AADACL3 AGPAT4 TNN ZNF700 RNF213 NTSR1 ZNF559-ZNF177 TMEM132E TFAP2E UMODL1 TCHH SYNM DNAH14 RUSC2 CST1 HLA-DRB1 RPUSD3 OR5AP2 HAT1 RALY POLDIP2 TMEM255B RPL3L RFTN2 HTR3E NLRP10 FGD5 DNAI4 TGFBR3 TMC6 CCSER2 MSLN MUC19 C1QC ENAH OR7C1 RPUSD1 TRIM7 IL10RA
Column: Data_Sheet_2.xlsx-Germline_mutation-case_1-Gene_Name
Caption: Click here for additional data file

Genes (552): LNP1 MGLL SLC5A4 IFNA2 FAT3 PVR ECT2L PEAK1 ZNF76 NAALADL1 ITGB4 CTTNBP2 SEMA4G ADAMTS7 SIGLEC12 EIF5 LRRC71 TMEM132A ZNF559-ZNF177 DMBX1 RNF213 OR8U1 GPLD1 LAD1 MMP19 ATP13A5 MUC19 AGPAT4 CAND1 MUC16 CHRNA3 TMEM132E CD209 USP36 NDUFB7 RIC1 ORMDL2 LAMA2 DGCR8 GAREM1 LHFPL2 WIPF3 MFGE8 BICDL1 ANKRD26 RREB1 SYNM MORC1 GRWD1 SYT4 CDH23 DNAH3 NOL10 GRAMD1C ZNF497 HAT1 FBXO46 POTEJ KRT38 CCDC17 OR5AP2 PPP1R26 PSD3 TFAP2E NHSL3 FARP1 PLEKHA6 TCHHL1 DNAI7 TCERG1 ADARB2 MAN2C1 CD8B HNRNPR RTEL1 CYSRT1 RPUSD1 RPL22L1 AIFM2 GIPR GALNT1 LRRK1 NHLRC2 ITIH5 PON3 ACP3 ZC3H11A TXNIP SUSD4 BSG HAVCR1 KMT2C DHX34 MPDZ REV1 KRTAP9-1 FAM20C ARHGAP29 ARSD AMZ1 TGFBR3 TMCC3 RPL14 ZNF853 LRCH1 DNAI4 CARNS1 IP6K3 BUB1 GTPBP8 CFAP251 CAMSAP1 MUC6 BCL2L2 TMEM255B PIKFYVE CKAP2 UBAP1L REG3G BOD1L2 MEIOB OR4A15 BICD1 MACROD2 C1QC JCAD NHS GPNMB DDX60L GRB14 DNHD1 CST1 COMTD1 KRTAP5-8 ANKRD17 SLC25A5 SCN1A RSPH6A NRAP CSF2RB STARD13 NOMO1 WHAMM KLF12 TTLL4 RFTN2 AHNAK2 FBN3 KLHL21 HMCN1 ARSH CDK5RAP2 EVI2A GAS6 PDLIM3 PRAMEF4 C9orf43 FRYL SLC6A4 ZNF740 OR1Q1 RPAP1 CDRT15L2 MYBBP1A IMP3 TCP11 POGLUT2 MYO1C EPPK1 ABCC2 FREM1 ZNF532 CD248 BAHCC1 ZNF276 ZNF572 CAPN14 GLB1L ATP2B4 SLC14A2 IGSF9 MTERF2 SLC36A2 ULK1 WRAP73 ADGRE5 BPIFA3 NAV1 ANKRD36C DISP2 MTX2 HABP2 MYH14 TBC1D14 ATXN7L1 CAMLG CDHR4 ATXN1 KRT4 NEFM PEX14 POLRMT C20orf204 ANKRD23 SPINDOC FAM178B FLG EIF3A FCN1 FAM222A LRRC32 AIPL1 PACRGL ADA HEG1 KIF20B SERPINA1 HOGA1 SLC3A1 AADACL3 TMEM154 DLL1 CLSTN1 TMEM244 INPP1 SLITRK3 ERICH3 PRSS3 GXYLT1 SAMD1 PODNL1 RUSC2 MMP12 TXNDC2 ELP1 TVP23C-CDRT4 NPC1L1 E2F4 ENAH ARHGAP45 KRT6A CRISPLD1 MOGAT1 DHRS4L2 CLCA4 GFAP TRABD2A PCDH12 TNN HRNR SERHL2 ATP8B3 PLIN4 FAM170A NIPSNAP3A PRSS12 TVP23C APP KIF20A RIF1 MAP3K3 PRAMEF1 COL21A1 ZNF177 NTSR1 SPTBN5 NLRP14 COL7A1 NECTIN3 PWWP3B OR7G3 OR4C6 ALS2 PLEK2 LRP1 DNAH11 FANCF FAIM SYNPO PABPC3 ZNF700 ADNP2 GPATCH3 GOLGA8H MAP3K15 KRT73 ABCB4 ROBO3 KRTAP5-7 NCOR2 HEATR1 PLEKHA4 ERVV-2 ITGAL NDST2 ARHGAP28 TMEM145 ASB13 PTCD3 ITM2C DNAH9 PLCG2 CELSR3 RAD54B BNC1 MON2 ZNF35 SCAF1 ADGRE3 USP37 TTLL9 TAS1R1 USF3 LMOD1 SLC4A5 TNC MKI67 PPID NOL7 UMODL1 CD163L1 PRB4 BTN3A3 SPATA21 COL5A2 NLRP10 ADAMTS15 TRIM7 FLVCR1 ABCA7 RDH11 SFT2D3 ADGRB1 CLSPN NFE2L3 ACAN CCT6A PSPH RYR3 PDZK1IP1 STOX1 FOXN4 ZNF135 DNASE1 AHNAK KCNJ5 CTSB FBXW5 TPP1 CABP2 LFNG UBR4 DUOX2 LRRC75A ABCA13 RNF32 MTMR4 CASP1 SALL2 LRRC41 ZNF17 SRRM5 SNX18 SCN4A RPL3L APEH MPP7 DDX42 ADGRG6 COL6A6 DNAH14 THUMPD1 OTOP3 LAMA3 RIPOR1 KRTAP5-10 ZGRF1 DICER1 DYNAP MUC4 SLC6A13 ESF1 CEP250 TNRC6C ALDH5A1 DCTN1 WDR41 PMFBP1 KLB SULT1A2 IL21R RESF1 SDHAF4 GOLGA6L2 VWCE CEP85 TTC6 PDHA2 CLGN LMF2 BMPR1B KCNJ18 HMGCL OVCH2 CPLANE1 SYCE1 VWA3B MUC5B MICAL1 BPIFA2 TMEM94 PIWIL3 MALSU1 TDRD3 PAPPA NSD2 SPC24 CEMIP AGXT2 CANX PCLO PCDH15 RPUSD3 PSEN2 ARHGAP22 NUMA1 USP34 USP33 LTBP4 CNTNAP4 DSPP ZUP1 SACK1G TBCD FETUB ACAA1 EML3 STRADA EFCAB5 CRB2 RFX8 MYRF TMPRSS5 CTBP2 HEXIM2 RALY LURAP1L GM2A NDUFA12 ADCY1 SMARCA2 ANKRD36 CACNA1B CYP2W1 CCDC74B ADAT1 RYR2 ACRBP PRAMEF12 LRIT1 PLB1 TCHH KIF9 GRTP1 ZBED8L DENND4B HCRTR1 OR7C1 KIAA1614 FGD5 TMEM144 RBM12B AFF3 PLD1 MEP1B MYO15B KRTAP4-5 SPATA31E1 MCM6 GALNT14 PKD1L1 TMC6 SERPINB11 CCSER2 BCAS1 SLC22A10 N4BP2 OPN4 TLX2 ITPR1 DUXA SHCBP1L SPARCL1 SLC35B2 PEX13 GRK4 PRSS38 FAAH DUOXA1 GPR142 ATP8B4 MNMIP1 TSSK2 MFAP1 HNRNPCL1 GCKR EIF3F GOLGA1 FDXR IL33 NBAS IL10RA TMEM200C TET3 FREM3 ITGB2 KRT18 LDB3 OTOG NBPF8 CST2 CEMIP2 SP2 CAND2 ENDOV LPCAT2 DOK1 ZNF492 CFAP90 CRTAC1 AFF1 TEP1 SNX15 TIAM1 MGA NRTN DNAH2 CUL7 ZNF383 ATMIN COG7 PLEKHG4B HTR3E MUC12 CYSLTR2 MSLN ROS1 NUP98 SLC34A2 CLEC10A AVPR1A NR1D2
Column: Data_Sheet_2.xlsx-Germline_mutation-case_1-Ensemble_geneID
Caption: Click here for additional data file

Genes (599): MROH2B DNAAF1 MON2 OTOG PRSS3 RNF34 BSN GPR142 ANKRD36 MUC3A DDAH1 ODF2L FLII HLA-C SAXO1 ZSCAN18 FAM8A1 HLA-DQA1 CD19 NOL7 C2CD4A TECPR1 TRIO CTBP2 OR1S1 PLPP1 TTC7B PABPC3 TAOK3 POM121 SLC16A13 MAN2B1 ANKRD62 TMEM44 SIRAL1 ARHGAP19 RSPH6A MUC19 KRTAP4-9 RPL27A NDUFA7 FGFR2 AXIN1 URB1 DCDC1 HLTF PMFBP1 PANX1 ZNF441 MAP7D1 CHML ZFTRAF1 ENTREP3 SULT1B1 CFAP251 FILIP1L TUT1 OR10J1 FAHD2B ESF1 DNAH9 CMYA5 TLN2 TMEM247 ARMC2 CLEC18B COBLL1 AXDND1 MLC1 TAF1C SULT2B1 KLC4 BMPR1B TMEM120B KRT36 LIMCH1 SHROOM2 PALD1 SLC9A3 C5orf47 PERM1 MED17 SLC9B1 PAMR1 LHB TVP23C-CDRT4 CREM PCDH8 DNAJC22 ADAM20 TTN TMEM132A GIGYF2 AHCTF1 CIAO3 DCHS1 QPCT SSC5D TAS2R31 KIF26B KRT7 NEDD4 ENPEP VPS33A FADS6 TTLL11 LARP4 NUP205 UPF3A WDR97 KRT4 HLA-DRB5 ANKRD13A CCDC34 PSMD9 MUC21 SMC4 PPP1R15B TIMCC CCDC171 WNT2 DAPK1 HCLS1 GPR176 CPEB2 SNX33 MUC6 PNLIPRP1 NLRC5 LMNB1 SLIT2 AKAP13 TRAF1 WIPI1 GLCE NKAPL NOD1 NCAPH TMEM59L MATN1 DIDO1 PRSS50 DMKN KRTAP4-5 IL11RA PSPH ZNF138 SLC16A7 CCDC74B SLC25A5 SMARCA2 CLCA1 AGTPBP1 ZNF646 LRP10 FLT4 BCCIP LEPR MTMR11 IPO4 TASOR HAVCR1 GTF3C4 CARD10 CIMIP2C LCE1F CYP2C19 ALDH3B2 FOXE3 TG PCDHA13 PLIN4 RIF1 FCGBP TMEM156 THAP11 FBXW8 MEGF6 COL5A2 FOXJ2 KIAA0040 ZNF705G DPYSL3 KRTAP10-6 CASZ1 TUSC1 GABRP HOXA9 PEG3 DHX58 CNTRL TUBA3E C2orf42 IDO2 KIAA1217 CC2D1B NCR2 AHNAK2 PLCD3 KIAA1549 GOLGA6L2 TBC1D9 PTPN23 MEA1 GLB1L3 COL7A1 MAMDC2 SLC16A3 CARD11 P3H3 TNXB MACF1 MRRF FAM167B THOP1 PLCD1 PIK3C2A IGFN1 WDR64 PCDHA1 SLC26A3 HNRNPCL1 TSSK2 ACOT12 DCP1A FSCB CPT1C SPECC1L KLF14 GTF3C3 KRT34 BOD1L2 ZIM2 RGPD4 RSF1 GMNC PCDH12 SLC6A12 NEK3 VPS37B ENTPD2 SLFN11 SBK3 ZP4 CPA1 TSC2 CEP170B PARPBP LAMB1 CRIP3 ZNF880 SMC1B ASB10 MUC4 MKRN1 ACYP1 RBM20 RAG1 OR1I1 FAM219B HEG1 COL11A2 ZNF479 ADGRV1 MORN1 ADGRB2 GALK2 KRTAP5-10 ZNF254 PTDSS2 MRPL12 PIEZO1 ZCCHC4 AFAP1L2 GANAB ARHGEF10L ACAA1 SEMA4G LIPT2 XIRP2 NINL ZMIZ2 AMIGO2 MYH7B PPM1E EEF1B2 COL9A2 PCED1B GTF3C1 SKIC3 NARS1 RAD51AP2 CFAP410 SACK1H SLC35C1 FLG DSPP LRRK1 OR4E1 CLEC4G SPECC1 GXYLT1 TRPM2 CBFA2T3 MAFA SPAG17 DHX35 PSMD13 OR2L8 AURKAIP1 OR5P2 NLRC3 MAGEC1 FDPS SLC25A39 ALKBH7 TAGAP ENO3 ACOT11 CABP4 ZC3H3 OLFML2A SHLD1 GOLGA5 LINGO2 MYO15B FOXO6 ATAD2 KIF9 PIK3R6 PPP1R26 INTS4 SRGAP3 CENPF CYP2C18 ACSM2B GZMK HS1BP3 ANKRD36C MMEL1 MRFAP1L1 PCDHGA2 MSX1 OR8B8 KPNA2 TTC23L SLIT3 OR51I1 RPS6KA5 LOC101059915 OR6K2 KCNJ1 SKOR1 CARS1 F5 LILRA1 RIMS2 SPPL2A GRIN3B PRAMEF1 TAS2R46 USP6 TAS2R19 MLLT10 SRL SKIC2 ZFHX2 TLR2 MRPL1 CEACAM5 CFAP46 TRIM8 PCDHA6 HEATR5A TTC28 GPR75-ASB3 A1CF CDH23 CCDC191 HDHD3 HOXB2 PPFIA1 SP1 TUBGCP6 ACKR2 THAP8 RAVER1 ZNF557 KCNN1 CLIP4 NCOR2 CDC25B TEX29 CPSF1 ATN1 CPXM2 PCMTD1 LCE4A AHNAK PKD1 LAMA3 BTBD2 OSBPL6 VWC2 TBCD C7orf33 ZNF469 MEGF8 ANKZF1 PRSS38 TAF1D KIF20B CCDC13 FLG2 SOCS5 ITPKC PKD1L3 FREM3 HPS4 HARS1 RERE ABCA7 REEP5 GPATCH8 ELF1 GNL3L BRINP1 CCNYL1 PSKH1 GPR150 LOXL2 MAML3 RDH16 MUC16 GRIP2 CIT TSPYL6 MPI BEX3 SEMA4B ZNF488 COQ8B CAVIN4 CD209 CX3CR1 ERN2 TTLL10 NRTN SERPINA1 KRT85 PHACTR3 CSRNP2 MN1 MERTK TMEM278 MADCAM1 HTRA1 LAMA1 AAK1 DDX6 SPON1 TASOR2 EPHA5 HOXB9 TMEM204 FAHD2A CXCR1 ORM2 ANKRD35 PRKD3 PRAMEF2 GSE1 LEFTY1 CNTNAP4 KRTAP5-8 KRTAP9-1 PDZK1IP1 HLA-B OR6B2 SURF6 NOXO1 RGS19 CIMIP2A PRDM16 LURAP1L HSPG2 ABCG5 REXO1 PIERCE1 MIDEAS MROH8 SLX4IP LRP2 TRPM4 MYO7A HEATR4 ASB3 TUBA3C DYNAP DRC3 BAZ2B ASB11 TM4SF5 OBSCN NOP9 TRIM66 BLTP3A BTAF1 OR4X2 KCNS1 RMI1 TRIM10 ITGB4 PGCKA1 CYP11B2 CAPN2 FDX1 CUL7 RPL22L1 TCF7L1 PDZD7 MFHAS1 CNBD2 KIZ ZNF831 SMPD1 COL16A1 SLC6A16 KCNN3 GARIN3 SALL3 MUC12 IQGAP2 PGBDF ZNF850 PRDM1 MDN1 SERPINB11 GARIN1A KRT80 ADNP2 DCHS2 ABCA12 LRRC8C PRSS16 HAUS1 PANX3 KIFC3 KLHL27 ETFRF1 ACCSL TM4SF4 DNAH7 ZNF596 CDHR5 RPL23A UMODL1 POLR3C KMT2C LILRB5 CLNK TBL2 TRIM40 CELSR1 YBX2 IFNAR2 PKP3 PTPRJ RPL7L1 TGM2 ARSD NACAD CRACR2A CEP152 GREB1 DLGAP2 NAA16 PEAK1 PIK3C2B BDKRB2 DOCK6 TVP23C CCDC180 BCAS4 ZNF793 GPR17 LFNG DUSP11 OR8U1 MIGA1 JAK1 ICAM3 ZNF565 GIPR RNF213 SLC15A1 DRC11L CASKIN1 CST9
Column: Data_Sheet_2.xlsx-Germline_mutation-case_2-Gene_Name
Caption: Click here for additional data file

Genes (541): NOP9 TTLL10 SMPD1 CFAP410 MAFA TMEM278 TSSK2 IGFN1 OR5P2 TMEM44 ABCA7 YBX2 JAK1 SLC16A7 RGS19 PCDHGA2 TBCD ANKRD13A SPON1 ZNF138 ARHGAP19 HSPG2 SOCS5 LURAP1L GPR176 HCLS1 FLG2 GRIP2 PIEZO1 CCDC13 CDHR5 TVP23C-CDRT4 IFNAR2 CTBP2 CPT1C HAUS1 GTF3C3 OLFML2A ZNF793 MRPL12 PLPP1 ACCSL CIMIP2C ZNF254 ZNF441 TIMCC MMEL1 ZNF646 MPI RPL7L1 WNT2 ADNP2 DSPP GLB1L3 ANKRD62 CREM RSPH6A CHML KRTAP5-10 CRACR2A TTC23L FAM219B URB1 ZCCHC4 CD209 ACOT11 NEDD4 CLEC4G CXCR1 SPAG17 KIZ KRTAP5-8 PAMR1 UMODL1 LRRC8C CYP2C18 KRTAP9-1 ANKRD36C PRAMEF1 FAHD2B PCDH8 PRSS38 SMARCA2 SLIT2 KRT34 GRIN3B AXDND1 HOXB2 KRT7 LEFTY1 OR6K2 CDH23 MUC4 OSBPL6 HLTF COL5A2 GPR17 SEMA4G TAGAP PLCD3 DLGAP2 COL9A2 PRSS16 DRC3 GTF3C4 GNL3L QPCT SAXO1 ZNF850 PRKD3 ITGB4 SLC25A5 MACF1 GSE1 BLTP3A SULT2B1 MUC19 NCOR2 ADGRV1 CIT VWC2 KLHL27 COBLL1 LAMA3 DCHS1 MUC6 MSX1 TRPM2 RBM20 RPS6KA5 HEG1 NCAPH ATAD2 NEK3 GLCE PDZD7 IPO4 OR4X2 PANX1 FDX1 PCED1B KRT4 CARD11 ARHGEF10L BAZ2B OR1I1 SNX33 PPP1R26 RAD51AP2 ELF1 DNAH7 CARS1 ZIM2 DNAJC22 LRRK1 ZNF596 PABPC3 MATN1 GIPR TTC7B MROH8 TAOK3 ZFHX2 C2CD4A KLF14 LCE1F MFHAS1 TUBGCP6 SRGAP3 SHROOM2 PEAK1 SKIC3 KCNS1 BTAF1 CCDC34 LCE4A TUBA3C PRAMEF2 DYNAP NINL SMC1B GZMK CFAP251 MYH7B CELSR1 F5 MEGF6 ENTPD2 AURKAIP1 TEX29 MKRN1 TLR2 KRT80 FSCB ASB11 NLRC3 SLC25A39 GOLGA6L2 FILIP1L TTN VPS37B DIDO1 TMEM156 ZFTRAF1 PCMTD1 SSC5D SLFN11 HNRNPCL1 CD19 TSC2 DOCK6 MROH2B BOD1L2 ZNF880 RIF1 HEATR4 TMEM204 VPS33A PTPRJ HPS4 CST9 LMNB1 ABCG5 GOLGA5 OR8B8 NRTN CCDC191 TECPR1 PIERCE1 MAGEC1 TUSC1 KCNJ1 LAMA1 DPYSL3 CAVIN4 HS1BP3 SP1 SPECC1L LARP4 ETFRF1 C2orf42 TGM2 GMNC ACAA1 TLN2 PRSS3 AHCTF1 TASOR ESF1 ARMC2 WDR64 SERPINB11 OBSCN TMEM132A RPL27A MIDEAS KIF26B ADAM20 CSRNP2 MAP7D1 CC2D1B GXYLT1 SLC16A13 GTF3C1 KIAA0040 COL16A1 ZMIZ2 CLEC18B FLG KMT2C SERPINA1 CPXM2 SLC9B1 PPM1E AHNAK TBC1D9 CLCA1 KIAA1217 TASOR2 RPL22L1 MON2 MED17 TMEM59L MEGF8 TAF1C RAVER1 TMEM120B ANKRD36 CENPF CASKIN1 FLT4 PSMD9 CCNYL1 REEP5 PARPBP RAG1 LFNG GREB1 NOD1 ZSCAN18 FGFR2 OR8U1 LRP10 FLII LOXL2 PRDM1 BSN MORN1 TUT1 TAF1D ZNF705G ASB10 MN1 TG TSPYL6 AAK1 UPF3A CYP11B2 ABCA12 FAM8A1 RGPD4 GALK2 ZNF469 SLC6A12 FOXO6 ACKR2 AFAP1L2 TRPM4 SRL FADS6 SLC26A3 CDC25B SLC35C1 SLIT3 TM4SF4 CRIP3 ITPKC CLIP4 HOXA9 OR6B2 IL11RA PIK3C2A PKD1 TCF7L1 FBXW8 CCDC180 TRIM8 FDPS FAHD2A ACSM2B CBFA2T3 RSF1 BCCIP LIMCH1 TM4SF5 MLLT10 NARS1 MUC16 KIAA1549 MYO15B DNAH9 HARS1 KIF9 RTP5 NOXO1 THAP11 GPR150 ENPEP CASZ1 CFAP46 NDUFA7 IDO2 BTBD2 HEATR5A CEP152 CMYA5 DCHS2 PANX3 XIRP2 FREM3 RNF213 MRPL1 RDH16 DMKN SKOR1 ZNF557 CABP4 ZC3H3 OTOG OR10J1 TRIO ACOT12 ANKZF1 MRRF RIMS2 ZNF831 ERN2 TVP23C LEPR KCNN3 MRFAP1L1 MAML3 SHLD1 COL7A1 ADGRB2 HAVCR1 ALKBH7 PPFIA1 BRINP1 DNAAF1 KCNN1 FOXJ2 AGTPBP1 AXIN1 GABRP MAN2B1 CPEB2 SLC9A3 GIGYF2 OR51I1 EEF1B2 ACYP1 NAA16 PCDH12 REXO1 CUL7 KLC4 LIPT2 A1CF C5orf47 NACAD KRTAP4-5 CIMIP2A CCDC171 CNTNAP4 PHACTR3 CARD10 ORM2 TUBA3E PGBDF PSMD13 SLX4IP CX3CR1 MERTK SLC6A16 PLCD1 HLA-DRB5 PRDM16 HTRA1 PSKH1 SMC4 C7orf33 AHNAK2 FAM167B KRT36 DDAH1 CLNK PGCKA1 GPR142 COQ8B DHX35 PSPH IQGAP2 THAP8 AKAP13 KRT85 NKAPL GARIN1A DUSP11 MUC21 NOL7 USP6 ODF2L LHB CNBD2 PPP1R15B CCDC74B EPHA5 TRIM66 SLC15A1 CEP170B MUC12 BMPR1B NCR2 FOXE3 LRP2 MEA1 PMFBP1 GANAB ZNF488 PKP3 PLIN4 TTLL11 BDKRB2 HDHD3 INTS4 CYP2C19 CAPN2 NUP205 PTPN23 KIF20B RERE SIRAL1 ZP4 PIK3C2B ARSD MADCAM1 NLRC5 PEG3 SLC16A3 PTDSS2 PDZK1IP1 RPL23A ICAM3 WIPI1 GARIN3 DAPK1 LINGO2 BCAS4 SEMA4B THOP1 HOXB9 SPPL2A MIGA1 MLC1 CIAO3 BEX3 GPATCH8 PALD1 TRAF1 MDN1 SULT1B1 RMI1 CNTRL ALDH3B2 SPECC1 ZNF565 TTC28 ENO3 AMIGO2 LAMB1
Column: Data_Sheet_2.xlsx-Germline_mutation-case_2-Ensemble_geneID
Caption: Click here for additional data file

Genes (52): BTNL9 MADCAM1 PHKA2 MUC6 SCO1 UTS2R CIP2A GAK TNPO2 ENTHD1 IL4I1 PEG3 SLC35G5 UNC93A FERMT1 CNIH3 APP BAZ2A MTMR10 NOSIP REV3L MUC5B CDC27 H2AC14 AXDND1 ENOSF1 COL21A1 GABRA6 ZNF804B MUC4 TRIM49B CEBPD PCDHA1 CAPN15 OR7A17 PTCH1 SLC60A2 TMEM94 ZNF177 REEP3 KMT2B PALB2 COL7A1 GAS2L3 SCLT1 PCDHA3 KCTD6 KMT2C NUP160 BRD7 ADAMTSL1 LRCH3
Column: Data_Sheet_2.xlsx-PT1-SNP-Gene_Name
Caption: Click here for additional data file

Genes (49): PALB2 TRIM49B CAPN15 NOSIP KCTD6 PEG3 CEBPD LRCH3 MUC5B ZNF177 CDC27 BRD7 BAZ2A AXDND1 COL7A1 CIP2A REEP3 FERMT1 IL4I1 MUC6 PHKA2 TNPO2 MUC4 GABRA6 SCO1 ZNF804B CNIH3 GAK SLC60A2 TMEM94 ENOSF1 MTMR10 OR7A17 REV3L NUP160 GAS2L3 UNC93A ENTHD1 SCLT1 PTCH1 KMT2B MADCAM1 KMT2C ADAMTSL1 UTS2R BTNL9 SLC35G5 APP COL21A1
Column: Data_Sheet_2.xlsx-PT1-SNP-Ensembl_geneID
Caption: Click here for additional data file

Genes (76): STXBP5L SPINK5 GAGE10 PCDHGB2 ABHD2 LINGO4 MPP3 TAAR2 PRDM4 ZC3H11D HTR3D MUC19 AFG2A NCOR1 RTCB TMEM203 FKBP8 KANK3 TSC1 VPS52 WDFY3 EHMT1 LILRB3 MDGA1 CGN ADHFE1 PLEKHA4 FAM3D NRBP2 LAT NAA15 TNXB SMCR8 SPIB TTC22 TUB NBPF1 DYNC1H1 IFITM3 FBXO32 NPC1 CADPS NECTIN4 KIF1B RYR1 PANX2 NXNL1 INTS5 AGXT2 ABCC8 TNIP3 BLTP3A FLG DSG2 SETMAR SASH1 RHD SLC25A30 CD99 ABCA6 OR12D3 AGAP3 OR11H2 ZFHX4 SYNPO2L BRCA2 DSE NCAPG HNRNPUL1 EFL1 CLASP2 PTX4 EIF2S1 KRTAP9-9 NRXN2 PRB1
Column: Data_Sheet_2.xlsx-PT2-SNP-Gene_Name
Caption: Click here for additional data file

Genes (68): CADPS TAAR2 RHD SYNPO2L DSE CLASP2 RTCB FAM3D FKBP8 SPIB MDGA1 PTX4 WDFY3 NECTIN4 TNIP3 SPINK5 NPC1 AGXT2 NBPF1 NRXN2 DYNC1H1 NXNL1 LINGO4 SMCR8 AFG2A PLEKHA4 BRCA2 PCDHGB2 ZFHX4 SASH1 TUB NCOR1 FLG HTR3D KIF1B SLC25A30 OR11H2 ABCC8 IFITM3 EIF2S1 CD99 LAT PRB1 EHMT1 TTC22 STXBP5L HNRNPUL1 MPP3 NAA15 FBXO32 CGN TMEM203 INTS5 DSG2 SETMAR AGAP3 PANX2 ZC3H11D ADHFE1 BLTP3A MUC19 ABCA6 KANK3 PRDM4 TSC1 RYR1 ABHD2 NCAPG
Column: Data_Sheet_2.xlsx-PT2-SNP-Ensembl_geneID
Caption: Click here for additional data file

Genes (61): FREM2 TRMT11 GOLGB1 AGXT2 SLC22A25 CD3D AIPL1 SORBS1 SFRP4 OR2S2 CHD4 DRC2 PLXND1 CAPN15 SMC2 SVIL RPL6 METTL2B CDC27 ECM2 C10orf90 BRD7 ARL11 SLC7A14 SPMIP8 MAPK4 PTCH1 SMARCAD1 C11orf68 ZMYND19 PIGR CUBN NET1 ST3GAL6 SLC9C1 KLF2 MYO10 HDHD2 ADGRG6 SLC23A1 SSH2 SDK2 GOLM2 FASTKD4 MEX3D SP8 HTR6 VPS13B EFCAB7 SMG6 DEAF1 MUC4 ASMT UTS2R E2F8 SENP6 OR10H4 SLC7A6 CDON KDM6B ANKRD49
Column: Data_Sheet_2.xlsx-RT1_1st-SNP-Gene_Name
Caption: Click here for additional data file

Genes (59): SLC7A14 ARL11 MYO10 UTS2R GOLM2 KDM6B SLC7A6 SORBS1 TRMT11 CD3D HTR6 SMARCAD1 AIPL1 METTL2B FREM2 DRC2 BRD7 VPS13B ZMYND19 KLF2 SDK2 SP8 CHD4 CAPN15 RPL6 PLXND1 NET1 SMC2 EFCAB7 ANKRD49 SENP6 SLC9C1 GOLGB1 SMG6 ST3GAL6 CUBN MEX3D CDON SVIL E2F8 PIGR SPMIP8 ADGRG6 SLC22A25 CDC27 HDHD2 AGXT2 FASTKD4 SSH2 DEAF1 SLC23A1 C10orf90 MUC4 PTCH1 SFRP4 ECM2 C11orf68 OR10H4 ASMT
Column: Data_Sheet_2.xlsx-RT1_1st-SNP-Ensembl_geneID
Caption: Click here for additional data file

Genes (45): COQ8A ZNF208 SDK2 CLASRP TNRC6C ANKRD18B MADCAM1 GCSH HIVEP3 SUSD5 LCP2 SLC9C1 ZNF207 C16orf78 PTCH1 USP6 KRTAP4-9 UTS2R PREPL AGL BRD7 ZSCAN5A C10orf71 TP53 SHISA7 FYB1 COL9A2 CAPN15 GRAMD1B MPZL1 TSC22D1 LRRIQ1 ULBP1 NBPF1 ZMYND19 MTO1 SELENON AIPL1 ERICH6 C8A WASHC2C MUC6 MUC4 TMPRSS5 OR2W3
Column: Data_Sheet_2.xlsx-RT1_2nd-SNP-Gene_Name
Caption: Click here for additional data file

Genes (43): OR2W3 TSC22D1 MADCAM1 HIVEP3 SUSD5 CLASRP ZNF208 COL9A2 ZSCAN5A C16orf78 MTO1 AIPL1 C8A MUC6 ZMYND19 NBPF1 PREPL ERICH6 ZNF207 UTS2R TMPRSS5 SHISA7 SDK2 TNRC6C SLC9C1 ANKRD18B AGL COQ8A LRRIQ1 GRAMD1B USP6 MPZL1 C10orf71 TP53 CAPN15 PTCH1 LCP2 BRD7 FYB1 MUC4 ULBP1 GCSH SELENON
Column: Data_Sheet_2.xlsx-RT1_2nd-SNP-Ensembl_geneID
Caption: Click here for additional data file

Genes (84): NECTIN4 FLNC KCNB1 AMOTL2 PRDM15 KDM4B DYNC1H1 ZC3H11D TSEN15 TLCD3B RGS8 NCOR1 OR12D3 KLKB1 CHD7 PYCR1 WDR62 FLG SQLE RCOR3 NCAPG FOXN1 NCBP1 EIF2S1 F13A1 ZNF217 DSE SIGLEC1 FLNA BLTP3A MDN1 PDCD1LG2 TLR1 ABLIM3 NBPF1 TTLL6 ZNF358 RTN4R DOK2 PCP2 CCDC110 CMYA5 LRRC47 KCNQ4 RRH NBPF12 CTSG TMEM203 SPIB PCDHGB2 DPH2 C14orf93 DAP3 CYFIP1 NRBP2 KIF23 SPEN SLC7A8 OR5K1 SEPHS1 PDE8B MAGEB5 ADHFE1 ZNF318 TAS1R2 FOXD4L3 EXOSC10 CD99 NBPF14 KCNQ2 HNF1A ACOT4 ANTXRL IPO5 TTC22 SDC1 WWC3 DPY19L4 WDR6 ORC3 OBSCN GPRASP1 OR11H2 MBD3L3
Column: Data_Sheet_2.xlsx-RT2-SNP-Gene_Name
Caption: Click here for additional data file

Genes (75): TAS1R2 CHD7 WDR62 SEPHS1 EIF2S1 RTN4R RGS8 TSEN15 EXOSC10 CTSG F13A1 SIGLEC1 SPIB PRDM15 ZNF318 HNF1A KLKB1 NBPF1 AMOTL2 IPO5 OR11H2 KIF23 DPH2 TTC22 CMYA5 CD99 ZNF358 MBD3L3 DPY19L4 C14orf93 ORC3 PCDHGB2 DYNC1H1 BLTP3A PDCD1LG2 KCNB1 SDC1 ADHFE1 PCP2 TMEM203 PDE8B KDM4B TTLL6 DSE OR5K1 SPEN CCDC110 KCNQ2 NECTIN4 DOK2 TLCD3B RRH GPRASP1 LRRC47 NCBP1 OBSCN PYCR1 SQLE ZNF217 MDN1 SLC7A8 NCOR1 RCOR3 TLR1 MAGEB5 ZC3H11D WWC3 NCAPG ABLIM3 FLNC DAP3 FLG KCNQ4 ACOT4 WDR6
Column: Data_Sheet_2.xlsx-RT2-SNP-Ensembl_geneID
Caption: Click here for additional data file

Genes (22): FLNA SVIL TSC1 SFRP4 NAA15 USP6 BAZ2A PALB2 MUC4 MDN1 CHD4 SPEN NCOR1 SMARCAD1 PTCH1 TP53 HNF1A PDCD1LG2 CHD7 BRCA2 KDM6B KMT2C
Column: fneur-14-1148848.nxml--Unnamed_2
Caption: driver mutations were identified by Cancer Gene Census (CGC 20180717), OncoKB, and literature (40–42) (**Table 1**)  Potential driver mutations of primary MBs and paired sub-frontal recurrencesBAZ2AKMT2CMUC4PALB2PTCH1KDM6BCHD4SFRP4SMARCAD1SVILTP53USP6BRCA2NCOR1NAA15TSC1CHD7FLNAMDN1HNF1APDCD1LG2SPEN

Paper: PMC10173865
